Paper: PMC8172798
Gene lists read by software from the paper's tables and supplementary files (Rummagene). Names were converted to human gene symbols, whatever the organism studied; row order is not kept.

Column: fmed-08-593874.nxml--Collagen
Caption: single-cell RNA-Seq and multi-omics analysis data set on the ageing mouse lung (Figure 5, **Table 2**)  Overview on collagens and collagen biosynthetic proteins observed to be regulated with age in the mouse lungCOL4A3COL6A4COL6A5COL6A6COL14A1COL16A1LOX
Genes (6): COL6A5, COL4A3, COL14A1, COL16A1, COL6A6, LOX
